Paper: PMC10691486
Source: Rummagene, which extracts columns of genes from supplementary tables. Genes are given as human symbols even where the study used another organism, and not in the table's order.

Column: Supplemental_Table_S7.xlsx-STable_S7_known_TFBM-Unnamed_7
Genes (94): AR ASCL1 ATF3 ATOH1 BATF CDX2 CDX4 CRX CTCF CTCFL EHF ELAVL1 ELF3 ELF4 ELF5 ERG ESRRA ESRRB ETS1 ETV1 ETV2 ETV4 FLI1 FOSL1 FOSL2 FOXA1 FOXA2 FOXA3 FOXF1 FOXK1 FOXL2 FOXM1 GABPA GATA3 GSC HNF4A HOXA11 HOXA13 HOXA9 HOXB13 HOXD11 HOXD13 JUN JUNB MEF2A MEF2B MEF2C MEF2D MYOG NANOG NEUROD1 NEUROG2 NF1 NKX2-1 NKX2-2 NKX2-5 NKX3-1 NKX3-2 NR2F1 NR2F2 NR2F6 NR5A2 OLIG2 OTX2 PAX5 PHOX2A PITX1 PPARA PROP1 PTF1A RARA RXRA SF1 SIX1 SIX2 SOX10 SOX15 SOX17 SOX4 SOX6 SOX9 SPI1 STAT1 STAT3 STAT4 STAT5B TAL1 TCF4 TEAD1 TEAD3 TFAP2A TFAP2C TGIF2 THRB
